Paper: PMC12905010
Gene lists read by software from the paper's tables and supplementary files (Rummagene). Names were converted to human gene symbols, whatever the organism studied; row order is not kept.

Column: ECE3-16-e73085-s003.xlsx-Sheet1-Gene_name
Genes (335): CLIP1, CERK, GJA1, SOX6, SLC8A1, DAW1, PTPRS, UBR1, ETNK1, GLRA1, CSMD1, CHRNA7, ATG9A, GPC3, BNIP1, THAP1, SLC34A1, DGKA, TRPM1, USP7, TBC1D10C, ACVR1C, PLPBP, MRPL11, TPCN1, TRIO, MGME1, OPCML, DYNC2LI1, EDA, NRXN3, GDPD2, IMMT, KCTD12, MBL2, DDIT4, DIAPH2, RFC1, DUSP1, PSMD10, KLHDC3, GLYATL1, KIF3A, STX3, RNF213, ARFIP2, G3BP1, FCHSD1, SHC1, ANXA1, TNRC6A, SELENOT, ABLIM3, N4BP3, CCDC88B, BMS1, PTH1R, FRMPD3, KCNS3, KDM1A, UBE2D2, TSC22D3, ACSL4, ADRB2, ARHGEF37, ABCA1, PGBD1, PEMT, F8, TBC1D22A, PGLYRP2, KCTD16, HOXA7, ERGIC1, PARN, TGFB1, MTUS1, TENM1, COX18, PPARGC1B, PTPRA, HACD3, FGF1, MINDY4, SORBS2, MKS1, STARD10, CACNA1H, GRAMD4, NKX2-5, NFAT5, PREP, GCK, DVL2, MLLT3, SLC17A7, NR1I2, INVS, ANKHD1, ACSL3, EDNRB, RAD50, NEXMIF, OPTN, DNAJC4, ZEB1, GPC6, MED15, TMEM179, PIK3CA, SGSM1, BIVM, CENPI, UNC119B, AHNAK, IGFBP7, PAIP2B, RFX1, KLHL4, TMEM67, FOXI1, FBXW11, AIDA, SH3TC2, HES7, CROT, GSR, CACNA1C, RPL26, LRRN4, FABP4, PLPPR3, MXD3, NDFIP1, NXT2, PCDH11X, LONRF1, TYR, SHTN1, SLIT3, BRSK1, CPEB4, SYNE3, RD3, B4GALT1, H2AB3, LRP4, CRIM1, TEX10, PCDH1, TBX22, ITGA8, GOSR1, HDX, STAG1, RGS14, EPAS1, CLCN2, TGFBI, KCNA4, UNC5C, ARAP3, ABCB4, ATP6V1A, GANAB, RPA1, ARMC2, DACT3, NAMPT, THOP1, NEGR1, TUBA1A, CLNK, PC, SCYL1, SRRM2, PAIP2, NR3C1, MUC1, ANKRD39, THOC3, CHMP1B, KDM7A, PMEL, MYH10, HSPA12B, HSPA4, RNF8, CHRNB2, CPXM1, SDHD, GYS1, EBF3, EPHA2, TEX11, SORL1, MACROD1, HNF1A, BLM, RNF38, TXK, STC1, COPS6, SYNPO, HAPLN1, SOX3, CNTNAP2, SPRYD3, GRIA1, RAB9B, MPDZ, ARR3, PCMTD2, GABRP, GRB10, EOGT, NEURL4, STEAP4, LRP1B, TENM2, TMED4, AR, GABRB1, MFSD8, G2E3, ABCF1, PLAA, PTPRG, MAP2K5, KCTD9, BRD8, TESMIN, RNF103, ALPL, CNPY1, NEUROG1, ZCCHC7, VEGFB, F2RL3, ANKRD13D, PHLDB1, NEFM, FNDC3A, FERMT3, CPLX2, RECK, EMX1, SEPTIN1, INS, ZC4H2, TNFSF14, FOCAD, WASHC5, AURKA, DLG3, RPSA, MAGI2, RPL12, TMED9, ACAP1, GDF9, CCDC88C, STYK1, AFAP1L1, TACC1, PPEF1, KDM2A, IFT56, PPP2R2A, PDXDC1, PCDH19, RAB11FIP5, TMED1, JPH1, DENND3, PDGFRL, TTF1, RFX2, ZNF804B, MCM7, MKRN1, FAM193A, TRAPPC5, CAMK2A, MED7, HMMR, GFOD1, SHANK3, HOXB13, ARHGEF9, COG1, HECTD4, FGFRL1, POLR2B, GFRA4, DAPK2, PDLIM7, TRPT1, APLN, IKBKG, SVIL, STX5, GPC5, ATP9B, NDUFS8, RPS6KB1, ADD3, PALS1, APC2, ARHGEF15, NPY2R, ATRX, GPC4, ZNF609, MAGT1, PLP1, RAB28, CFTR, NGF, DHPS, NLGN3, ELP1, RAB11FIP4, GTF3C2, SNX19, ZNF512, HTR4, TSPAN1, TMEM182, XIAP, EBF2, ABHD18, NFKBIA, TJP2, TNIP1
